Paper: PMC11024108 (part 2 of 2)
Source: Rummagene, which extracts columns of genes from supplementary tables. Genes are given as human symbols even where the study used another organism, and not in the table's order.

Column: 41467_2024_47569_MOESM4_ESM.xlsx-Supp_Data_9_DSBSO-gene_a
Genes (813): AAK1 ABCB10 ABCB6 ABCB7 ABCB8 ABCD3 ABCE1 ABHD10 ABHD11 ACAA1 ACAA2 ACAD9 ACADM ACADSB ACADVL ACAT1 ACO2 ACOT13 ACSF3 ACSL4 ACTG1 ADPRS AFDN AGFG1 AGK AHNAK AIF1L AIFM1 AK2 AK4 AKAP1 AKR7A2 ALAS1 ALDH18A1 ALDH1B1 ALDH2 ALDH4A1 ALDH5A1 ALDH7A1 ALDH9A1 ALKBH1 AMER1 ANK3 ANKRD17 ANXA6 AP1B1 AP2A1 AP2A2 AP2B1 AP2M1 AP2S1 AP3B1 APEX1 APOO ARF6 ARHGEF7 ARL2 ARL8B ARMC1 ARMCX3 ARPC2 ARPC3 ARPC4 ARPC5 ATAD1 ATAD3A ATAD3B ATP1A1 ATP2A2 ATP2B1 ATP5F1A ATP5F1B ATP5F1C ATP5F1D ATP5F1E ATP5IF1 ATP5ME ATP5MG ATP5MJ ATP5PB ATP5PD ATP5PF ATP5PO ATP6AP2 ATP6V0A1 ATP6V1B2 ATP6V1C1 ATP6V1E1 ATP6V1G1 ATP6V1H ATXN2L AUH AURKAIP1 BAG2 BAIAP2L1 BANF1 BASP1 BCAP31 BCAS2 BCAT2 BCKDHA BCKDHB BCKDK BIRC6 BLOC1S1 BOD1 BORCS5 BTF3 C1QBP CALD1 CALR CANX CAT CBR4 CCDC127 CCDC22 CCDC51 CCT3 CCT5 CCT6A CDK5RAP3 CEBPZOS CENPF CHCHD1 CHCHD3 CHCHD4 CHCHD5 CHCHD6 CHD3 CHMP1A CHMP2A CHMP2B CHUK CISD3 CKAP4 CKMT1A CLCN7 CLPB CLPX CLTA CLTB CMC1 CMC2 CMC4 CNP CNTRL COA4 COA5 COA6 COA7 COPB1 COQ3 COQ5 COQ9 COX14 COX17 COX19 COX20 COX4I1 COX5A COX5B COX6B1 COX6C COX7A2 COX7A2L COXFA4 CPD CPOX CPS1 CPT1A CPT2 CPVL CROCC CRYZL1 CS CTSH CUL2 CYB5B CYB5R3 CYC1 CYCS CYP24A1 DAP3 DARS2 DBT DCTN1 DCTN3 DDOST DDT DDX1 DDX28 DDX5 DHODH DHX30 DIAPH1 DLAT DLD DLST DMD DNAJA1 DNAJA2 DNAJA3 DNAJC11 DNAJC19 DPM1 DUT EARS2 ECHS1 ECI1 ECI2 ECSIT EDF1 EEF1A1 EEF2 EIF2B3 EIF2S1 EIF3A EIF3B EIF3H EIF4G2 EIF4H EIF5A EMC1 EMC2 EMC7 EMC8 ENO1 ENSA EPHB2 EPN2 ERAL1 ERLIN1 ERLIN2 ESYT2 ETFA ETFB ETFDH ETHE1 EXD2 EXOC3 EXOG EZR FAF2 FAM162A FARS2 FASTKD1 FASTKD3 FASTKD4 FASTKD5 FAU FDPS FDX1 FDXR FECH FH FKBP8 FLNA FLOT1 FOXRED1 FUNDC2 FXN FXR1 GADD45GIP1 GANAB GATB GATC GATD3 GCAT GCSH GFM1 GFM2 GK GLDC GLS GLUD1 GNAI2 GNB1 GNB2 GNG5 GOT2 GPD2 GPT2 GRPEL1 GRSF1 GSR GSTZ1 GTPBP10 GTPBP6 GUF1 H1-4 H2AC14 H2AC6 H2BC12L H3C15 H4C1 HADH HADHA HADHB HARS2 HAX1 HCCS HDHD3 HDHD5 HDLBP HGS HIBADH HIBCH HIP1 HIP1R HK1 HMGCL HNRNPA1 HNRNPA2B1 HSD17B10 HSD17B4 HSD17B7 HSDL1 HSDL2 HSP90AA1 HSP90AB1 HSP90B1 HSPA1B HSPA4 HSPA4L HSPA5 HSPA8 HSPA9 HSPD1 HSPE1 HTRA2 IARS2 IDH2 IDH3A IDH3B IDH3G IGF2BP3 IMMP1L IMMT IPO5 IRF2BP2 ISCU ITPR2 ITSN2 IVD KDM6B KGD4 KIAA1191 KIF23 KIF5B KMT2E KRT18 L2HGDH LAMTOR1 LAMTOR4 LARS2 LBR LDHA LETM1 LIPT2 LMNA LONP1 LRCH3 LRPPRC LRRC59 LYPLA1 LYRM1 LYRM2 LYRM7 LYRM9 MACROD1 MAIP1 MAP2K7 MAP4 MAPRE2 MARCKS MARK3 MARS2 MAVS MCAT MCCC2 MCM3 MCU MCUR1 MDH2 ME2 MFAP1 MFF MFN1 MFN2 MGME1 MGST1 MGST3 MIA2 MIA3 MICOS10 MICOS13 MICU2 MIEF1 MIF MIX23 MKI67 MMAB MMUT MOGS MPC2 MPDZ MPST MRM3 MRPL1 MRPL10 MRPL12 MRPL13 MRPL14 MRPL16 MRPL19 MRPL2 MRPL20 MRPL21 MRPL22 MRPL24 MRPL28 MRPL3 MRPL30 MRPL32 MRPL33 MRPL37 MRPL40 MRPL45 MRPL48 MRPL49 MRPL50 MRPL52 MRPL53 MRPL54 MRPL55 MRPL57 MRPL58 MRPL9 MRPS11 MRPS14 MRPS15 MRPS18A MRPS18C MRPS21 MRPS22 MRPS25 MRPS27 MRPS28 MRPS31 MRPS34 MRPS35 MRPS5 MRPS6 MRPS9 MRRF MSN MT-ATP6 MT-ATP8 MT-ND1 MT-ND5 MTARC1 MTDH MTFR1 MTFR1L MTG2 MTHFD1L MTHFD2 MTHFS MTIF2 MTOR MTX1 MTX2 MUL1 MYH10 MYH9 NADK2 NAP1L1 NAPA NBAS NCAPD2 NCKAP5 NDUFA10 NDUFA2 NDUFA5 NDUFA6 NDUFA7 NDUFA8 NDUFA9 NDUFAB1 NDUFAF2 NDUFAF4 NDUFAF8 NDUFB1 NDUFB10 NDUFB3 NDUFB4 NDUFB5 NDUFB6 NDUFB7 NDUFB8 NDUFC1 NDUFC2 NDUFS1 NDUFS2 NDUFS3 NDUFS4 NDUFS5 NDUFS6 NDUFS7 NDUFS8 NDUFV1 NDUFV2 NDUFV3 NEB NEFM NIPSNAP1 NIPSNAP2 NME2 NME4 NMT1 NNT NOA1 NOMO3 NONO NPLOC4 NSF NSUN4 NTPCR NUCLEOLIN NUDT1 NUDT19 NUDT6 NUP188 NUP62 OAT OCIAD1 OGDH OMA1 OPA1 OSBP OXA1L OXCT1 P4HA2 P4HB PABPC1 PC PCCA PCCB PCK2 PCMT1 PDCD5 PDHA1 PDHB PDHX PDIA3 PDIA4 PDK3 PDP1 PDPR PDSS1 PET100 PET117 PFDN1 PFN1 PGAM5 PGM3 PGRMC1 PGRMC2 PHB1 PHB2 PHLDB2 PLCG1 PLEKHG3 PLGRKT PLOD3 PMPCA PMPCB PNPLA4 PNPT1 POFUT1 POLR1A POLRMT PPA2 PPIA PPIB PPIF PPOX PPP6C PRDX1 PRDX2 PRDX3 PRDX4 PRDX5 PRKACA PRKAR2A PRKCSH PRMT3 PRMT5 PRORP PRPF6 PRRC2A PSMA2 PSMA5 PSMC3 PSMD11 PSMD12 PSMD14 PSMD3 PTCD1 PTCD2 PTCD3 PTGES2 PTMA PYCR1 PYCR2 RAB10 RAB11A RAB13 RAB1A RAB5A RAB5C RAB6A RAC3 RAP1B RBBP6 RDH13 RFC4 RHOT1 RHOT2 RIDA RMDN1 RMDN3 RPL10A RPL11 RPL12 RPL13 RPL13A RPL17 RPL23 RPL27 RPL27A RPL29 RPL3 RPL34 RPL35 RPL35A RPL36A RPL37A RPL4 RPL7 RPL7A RPL9 RPLP0 RPN1 RPN2 RPS10 RPS12 RPS13 RPS15 RPS16 RPS18 RPS19 RPS2 RPS21 RPS24 RPS25 RPS27 RPS27A RPS3 RPS3A RPS4X RPS5 RPS6 RPS7 RPS8 RPS9 RPSA RPUSD3 RSPRY1 RSU1 SCCPDH SCFD1 SCO1 SCO2 SCP2 SDCBP SDHA SDHAF4 SDHB SDR39U1 SEC22B SEC61B SELENOF SEPTIN6 SEPTIN7 SERAC1 SFPQ SFXN1 SFXN2 SH3PXD2B SHMT2 SKIC3 SLC25A1 SLC25A12 SLC25A24 SLC25A25 SLC25A3 SLC25A4 SLC25A5 SLC25A6 SLC30A9 SLC35A4 SLIRP SMAD9 SMC2 SMDT1 SMIM12 SMIM8 SMU1 SNAP29 SNAPIN SND1 SOD2 SPAG9 SPCS3 SPG7 SPTBN1 SRP14 SSBP1 ST13 STT3A STX7 STXBP3 SUCLG1 SUCLG2 SUPV3L1 SURF1 SYNJ2BP TACO1 TAMM41 TBC1D9B TCEA2 TCERG1 TCP1 TFAM THNSL1 TIMCC TIMM10 TIMM17B TIMM22 TIMM23 TIMM44 TIMM50 TIMM8A TIMM8B TIMMDC1 TMED9 TMEM11 TMEM126A TOMM20 TOMM40 TOMM5 TOMM70 TPR TRAP1 TRIAP1 TRMT10C TRMU TSFM TSLIG3A TSLIG3B TSR1 TST TTC19 TTN TUBB TUFM TWF1 TXN TXN2 TXNDC5 UBQLN4 UFL1 UQCC2 UQCC6 UQCRB UQCRC1 UQCRC2 UQCRFS1 UQCRH UQCRQ USP14 UTRN VAC14 VAMP7 VAPB VBP1 VCL VDAC1 VDAC2 VDAC3 VIM VPS13B VTA1 VWA8 WASHC2A XRCC5 XRCC6 YME1L1 YWHAE YWHAG YWHAQ YWHAZ

Column: 41467_2024_47569_MOESM4_ESM.xlsx-Supp_Data_9_DSBSO-gene_b
Genes (1002): AAK1 AARS2 AASS ABCA13 ABCB10 ABCB6 ABCB7 ABCB8 ABCF2 ABHD10 ABHD11 ACAA2 ACAD10 ACAD11 ACAD8 ACAD9 ACADL ACADM ACADS ACADSB ACADVL ACAT1 ACO2 ACOT1 ACOT13 ACOT9 ACP6 ACSF2 ACSF3 ACSS1 ACSS3 ACTR2 ACTR3 ADCK1 ADISSP ADO ADPRS AFDN AFG1L AFG3L2 AGFG1 AGK AIFM1 AK2 AK3 AK4 AKAP1 ALDH18A1 ALDH1B1 ALDH1L2 ALDH2 ALDH4A1 ALDH5A1 ALDH6A1 ALDH7A1 ALDH9A1 ALG5 ANK3 ANKHD1 ANXA7 AP1B1 AP1M1 AP2A1 AP2B1 AP2M1 AP3D1 APOO APOOL ARG2 ARHGAP21 ARHGAP22 ARHGAP35 ARL2 ARL8B ARMC1 ARMCX3 ARPC4 ARPC5L ATAD1 ATAD3A ATAD3B ATP5F1A ATP5F1B ATP5F1C ATP5F1D ATP5F1E ATP5IF1 ATP5ME ATP5MF ATP5MG ATP5MK ATP5PB ATP5PD ATP5PF ATP5PO ATP6V0A1 ATP6V0A2 ATP6V0D1 ATP6V1A ATP6V1D ATP6V1E1 ATP6V1H ATPAF1 ATPAF2 ATXN2 ATXN2L AUH AURKAIP1 BAG5 BCKDHA BCKDHB BCL2L13 BCLAF1 BCS1L BLTP2 BNIP3 BOD1 BOD1L1 BOLA3 BORCS7 BPHL C15orf40 C1QBP CALD1 CALR CAND1 CANX CAP1 CARS2 CBR4 CCAR2 CCDC127 CCDC186 CCDC51 CCDC88A CCDC90B CCT3 CCT7 CCT8 CD2AP CDC27 CDC42BPB CDC5L CDK2 CDK5RAP1 CEP170 CEP89 CFAP36 CGN CHCHD1 CHCHD2 CHCHD3 CHCHD4 CHCHD6 CHDH CHID1 CHMP2B CHMP3 CHMP5 CHTOP CISD2 CISD3 CKAP4 CKAP5 CKMT1A CLCC1 CLIP1 CLPB CLPP CLTC CMC1 CMC2 CMC4 CNN3 CNPY2 COA1 COA3 COA4 COA5 COA6 COA7 COLGALT1 COMMD2 COPA COQ10B COQ3 COQ4 COQ5 COQ6 COQ8A COQ8B COQ9 COX11 COX14 COX15 COX16 COX17 COX19 COX20 COX4I1 COX5A COX5B COX6B1 COX6C COX7A2 COX7B CPOX CPT1A CPT2 CRAT CRYZ CS CTAGE1 CYB5R1 CYB5R3 CYCS CYP51A1 D2HGDH DAP3 DARS2 DBT DCXR DDOST DDX17 DDX21 DDX28 DDX52 DECR1 DGUOK DHCR24 DHRS4 DHRS7B DHTKD1 DHX30 DIABLO DLAT DLD DLST DMAC2 DMD DNAH8 DNAJA3 DNAJC10 DNAJC11 DNAJC19 DNAJC5 DNAJC8 DNPEP DOCK1 DPM1 DPP3 DTYMK DUS2 DUT EARS2 ECH1 ECHS1 ECI1 ECSIT EEA1 EEF1A1 EEF1A2 EEF2 EFHD2 EHHADH EIF2S3 EIF3A EIF3C EIF4G1 ELAC2 EMC1 EMC2 EMC3 EMC7 EMD ENDOG EOLA2 EPHX1 EPN1 EPS15L1 ERAL1 ERCC6L ERLIN2 ERO1A ERP29 ETFA ETFB ETFDH ETFRF1 EXD2 EXOC2 EXOG FAF2 FAHD2A FAM107B FAM120A FAM162A FASTKD1 FASTKD2 FASTKD3 FASTKD4 FASTKD5 FAU FDX1 FDXR FECH FH FIS1 FKBP10 FKBP15 FKBP8 FLAD1 FLOT1 FLOT2 FMC1 FMR1 FNDC3A FOXRED1 FOXRED2 FUNDC2 FXN FXR2 GADD45GIP1 GANAB GATD3 GCC2 GCDH GCN1 GDAP1 GFM1 GFM2 GIT1 GK GLDC GLRX5 GLS GLUD1 GNG12 GNG5 GOT2 GPD2 GPHN GPT2 GRHPR GRPEL1 GRPEL2 GRSF1 GSTK1 GTPBP3 GTPBP8 GUF1 GUK1 H1-3 H2AC14 H2BC13 H2BC14 H3C15 H4C1 HACL1 HADH HADHA HADHB HAGH HARS2 HAUS3 HBS1L HCCS HDHD3 HDHD5 HDLBP HEATR1 HEATR5B HEBP1 HEMK1 HIBADH HIBCH HINT2 HK1 HK2 HMGCL HNRNPA2B1 HNRNPA3 HSCB HSD17B10 HSD17B4 HSD17B8 HSDL1 HSDL2 HSP90AB1 HSP90B1 HSPA1B HSPA4 HSPA8 HSPA9 HSPD1 HSPE1 HTATIP2 HTRA2 HYOU1 IARS2 IBA57 IDH2 IDH3A IDH3G IDI1 IFT81 IGF2BP1 IKBIP IMMP2L IMMT IQGAP3 ISCA1 ISCU ISOC2 ITPA ITSN2 IVD KARS1 KGD4 KIAA1191 KIAA1671 KIF23 KIF5B KLC2 KTN1 KYAT3 L2HGDH LACTB2 LAMTOR1 LAMTOR3 LAMTOR4 LARS1 LARS2 LBR LETM1 LETMD1 LIMA1 LONP1 LRP1 LRPAP1 LRPPRC LRRC59 LUC7L3 LYRM1 LYRM2 LYRM4 LYRM7 MACF1 MACROD1 MAIP1 MANF MAP4 MAPK14 MAPRE2 MARCKS MARS2 MAVS MCAT MCCC1 MCCC2 MCL1 MCU MCUB MCUR1 MDH2 ME2 MECR MESD METAP1D METTL17 METTL8 MFF MFN1 MFN2 MGME1 MIA2 MICOS10 MICU1 MICU2 MIEF1 MIF MIPEP MIX23 MLEC MMAB MMGT1 MMUT MOGS MPC1 MPST MRM3 MRPL1 MRPL10 MRPL11 MRPL12 MRPL14 MRPL15 MRPL16 MRPL17 MRPL19 MRPL2 MRPL22 MRPL24 MRPL27 MRPL28 MRPL30 MRPL32 MRPL37 MRPL38 MRPL39 MRPL40 MRPL41 MRPL42 MRPL44 MRPL45 MRPL46 MRPL47 MRPL48 MRPL50 MRPL52 MRPL53 MRPL54 MRPL55 MRPL57 MRPL58 MRPL9 MRPS15 MRPS17 MRPS18A MRPS18B MRPS18C MRPS2 MRPS22 MRPS23 MRPS24 MRPS25 MRPS26 MRPS27 MRPS28 MRPS30 MRPS31 MRPS33 MRPS34 MRPS35 MRPS5 MRPS7 MRPS9 MRRF MRS2 MRTO4 MSN MSRB2 MT-ATP8 MT-ND1 MTARC1 MTARC2 MTCH1 MTCH2 MTDH MTERF4 MTFMT MTFR1L MTG1 MTHFD1L MTHFD2 MTIF2 MTNAP1 MTO1 MTPAP MTR MTRF1L MTX1 MTX3 MUL1 MYDGF MYH10 MYH14 MYH9 MYL6 MYO18A MYO1E NAA10 NACA NADK2 NAP1L4 NAPA NAPG NARS2 NAXE NDRG1 NDUFA10 NDUFA11 NDUFA12 NDUFA13 NDUFA5 NDUFA6 NDUFA7 NDUFA8 NDUFA9 NDUFAB1 NDUFAF1 NDUFAF2 NDUFAF4 NDUFAF7 NDUFB10 NDUFB11 NDUFB4 NDUFB8 NDUFB9 NDUFC2 NDUFS1 NDUFS2 NDUFS3 NDUFS6 NDUFS7 NDUFV1 NDUFV2 NDUFV3 NEB NECAP2 NECTIN2 NEDD4L NEDD8 NEK9 NF1 NFS1 NFU1 NIF3L1 NIPSNAP1 NIT1 NIT2 NLN NME2 NME3 NNT NOA1 NOC2L NOCT NOMO2 NOMO3 NONO NSDHL NSUN2 NSUN4 NT5DC2 NT5DC3 NTPCR NUCKS1 NUCLEOLIN NUDC NUDT8 NUP188 NUP98 NUTF2 OAT OCIAD1 OGDH OGDHL OMA1 OPA1 OPA3 OSTM1 OXA1L OXCT1 OXNAD1 P4HA1 PA2G4 PABPC4 PAM16 PARK7 PCCB PCK2 PCMT1 PDCD6IP PDE12 PDHA1 PDHB PDIA3 PDIA5 PDIA6 PDK3 PDP1 PDPR PDSS2 PET117 PFDN2 PFDN5 PGAM5 PGRMC2 PHB1 PHB2 PI4K2A PICALM PIGT PITRM1 PLEC PLGRKT PMPCA PMPCB PNPLA4 PNPO PNPT1 POLDIP2 POLG POLG2 PPA2 PPIA PPIB PPIF PPM1K PRDX1 PRDX3 PRDX4 PRDX5 PREPL PRKACA PRKCD PRKDC PRR14L PRRC2C PSMA6 PSMC6 PSMD13 PSMD6 PSPC1 PTCD2 PTCD3 PTGES2 PTGR3 PTPMT1 PUS1 PYCR1 PYCR2 PYURF QRSL1 QTRT1 QTRT2 RAB11B RAB13 RAB1A RAB1B RAB21 RAB24 RAB5C RAB7A RABEP1 RABL6 RAC1 RANBP2 RANBP6 RARS2 RBBP6 RBFA RDH13 RDX REXO2 RHOT1 RHOT2 RIDA RMDN1 RMDN3 RPAP2 RPAP3 RPL10 RPL10A RPL11 RPL12 RPL14 RPL18 RPL18A RPL19 RPL23 RPL23A RPL24 RPL26 RPL27 RPL27A RPL28 RPL29 RPL3 RPL30 RPL31 RPL32 RPL35 RPL36A RPL6 RPL7A RPN1 RPN2 RPS10 RPS11 RPS13 RPS15 RPS16 RPS20 RPS21 RPS24 RPS25 RPS27A RPS28 RPS3 RPS4X RPS5 RPS6 RPS7 RPS8 RPS9 RPTOR RPUSD3 RRAGA RRBP1 RSU1 RTN4IP1 RTRAF S100A11 SAFB SAMM50 SARDH SARS2 SCCPDH SCFD1 SCP2 SCYL1 SDHA SDHAF3 SDHAF4 SDHB SDR39U1 SEC22B SEC61A1 SEC61B SEC62 SEC63 SEPTIN10 SEPTIN7 SEPTIN9 SERBP1 SERPINH1 SF3A3 SF3B3 SFXN1 SFXN2 SHMT2 SHOC2 SHROOM3 SIRT3 SIRT5 SKIC8 SLC18B1 SLC25A1 SLC25A10 SLC25A11 SLC25A13 SLC25A19 SLC25A24 SLC25A3 SLC25A4 SLC25A5 SLC25A6 SLC30A9 SLC4A1AP SLIRP SLK SMC3 SMC4 SMIM12 SMIM8 SND1 SNU13 SPCS3 SPG7 SPRYD4 SPTAN1 SQOR SRP9 SRRM1 SRRT SRSF7 SSBP1 ST13 STAR STARD7 STK26 STOML1 STOML2 STT3A STT3B STX12 STX18 STX8 SUCLA2 SUCLG1 SUCLG2 SUGCT SUPV3L1 SYNE1 SYNJ2BP TACO1 TAMM41 TARS2 TATDN1 TCOF1 TDRKH TECR TFAM TFB1M TFB2M THNSL1 TIMCC TIMM10 TIMM13 TIMM17A TIMM21 TIMM50 TIMM8A TIMM8B TIMM9 TIMMDC1 TJP1 TLN2 TMA7 TMED10 TMED5 TMED9 TMEM109 TMEM126A TMEM126B TMEM192 TMEM70 TMLHE TMOD3 TMX1 TNIP1 TOMM20 TOMM22 TOMM5 TOMM7 TOMM70 TRAP1 TRIP10 TRMT10C TRMT11 TRMT2B TRMT5 TRNT1 TRUB1 TSFM TSG101 TSLIG3A TST TTC19 TTC3 TTF2 TTN TUBA1C TUFM TXLNG TXN TXN2 TXNDC5 TXNRD2 UACA UBQLN2 UBR4 UBXN1 UBXN4 UFC1 UFD1 UGGT1 UPF1 UQCC1 UQCC2 UQCC6 UQCR10 UQCRB UQCRC1 UQCRC2 UQCRFS1 UQCRH UQCRQ USO1 UTRN VAMP2 VAPA VARS2 VDAC1 VDAC2 VDAC3 VIM VPS13B VPS4A VTI1B WARS2 WASHC2A WNK1 XPNPEP3 XRCC5 YARS2 YME1L1 YWHAB YWHAZ ZC3HAV1

Column: 41467_2024_47569_MOESM4_ESM.xlsx-Supp_Data_10_DSBSO-Unnamed_1
Genes (651): AARS2 ABCB10 ABCB7 ABHD10 ABHD11 ACAA2 ACAD10 ACAD8 ACAD9 ACADM ACADSB ACADVL ACAT1 ACO2 ACOT1 ACOT13 ACOT9 ACP6 ACSF2 ACSF3 AFDN AFG1L AFG3L2 AGK AIFM1 AK2 AK3 AK4 AKAP1 ALDH18A1 ALDH1B1 ALDH1L2 ALDH2 ALDH4A1 ALDH5A1 ALDH6A1 ALDH7A1 ALDH9A1 ANKRD17 APOO APOOL ARHGAP21 ARHGAP22 ARMCX3 ATAD1 ATAD3A ATAD3B ATP5F1A ATP5F1B ATP5F1C ATP5F1D ATP5F1E ATP5IF1 ATP5ME ATP5MG ATP5MJ ATP5MK ATP5PB ATP5PD ATP5PF ATP5PO ATP6V1D ATPAF1 ATPAF2 AUH AURKAIP1 BAG5 BAIAP2L1 BASP1 BCAT2 BCKDHA BCKDHB BCKDK BCL2L13 BCLAF1 BCS1L BLTP2 BOD1L1 BOLA3 BPHL C15orf40 C1QBP CCAR2 CCDC51 CDK2 CEP89 CGN CHCHD1 CHCHD2 CHCHD3 CHCHD4 CHCHD6 CHD3 CHMP2A CISD3 CKMT1A CLPB CLPP CLPX CMC1 CMC2 CMC4 CNP COA3 COA4 COA5 COA6 COA7 COPA COQ3 COQ8A COQ9 COX14 COX16 COX17 COX19 COX4I1 COX5A COX5B COX6B1 COX6C COX7A2 COX7A2L COX7B COXFA4 CPOX CPT1A CPT2 CROCC CRYZ CRYZL1 CS CYB5B CYB5R1 CYB5R3 CYC1 CYCS D2HGDH DAP3 DARS2 DBT DDX21 DDX28 DDX52 DECR1 DHODH DHTKD1 DHX30 DIABLO DLAT DLD DLST DNAH8 DNAJA3 DNAJC11 DNAJC19 DNAJC8 DNPEP DUT EARS2 ECH1 ECHS1 ECI1 ECI2 ECSIT EIF3A ELAC2 ENDOG EPHB2 ERAL1 ERCC6L ERO1A ERP29 ETFA ETFB ETFDH ETFRF1 EXD2 EXOG FAF2 FAM107B FAM162A FASTKD1 FASTKD2 FASTKD3 FASTKD4 FASTKD5 FDX1 FDXR FECH FH FIS1 FKBP15 FKBP8 FMC1 FOXRED1 FUNDC2 FXN FXR2 GADD45GIP1 GATB GATC GATD3 GCC2 GCN1 GCSH GDAP1 GFM1 GFM2 GK GLDC GLRX5 GLS GLUD1 GOT2 GPD2 GPT2 GRHPR GRPEL1 GRSF1 GSTK1 GTPBP10 GTPBP6 GUF1 GUK1 HADH HADHA HADHB HARS2 HAX1 HBS1L HCCS HDHD3 HDHD5 HEATR5B HGS HIBADH HIBCH HK1 HMGCL HSCB HSD17B10 HSD17B4 HSD17B8 HSDL1 HSDL2 HSP90AA1 HSPA9 HSPD1 HSPE1 HTATIP2 HTRA2 IARS2 IDH2 IDH3A IDH3B IDH3G IMMT ISCU IVD KARS1 KDM6B KGD4 KIAA1191 KIF23 KMT2E L2HGDH LARS2 LBR LETM1 LETMD1 LONP1 LRP1 LRPAP1 LRPPRC LYPLA1 LYRM1 LYRM2 LYRM4 LYRM7 MACROD1 MAP2K7 MAP4 MAPRE2 MARCKS MARK3 MAVS MCAT MCCC2 MCL1 MCM3 MCU MCUB MCUR1 MDH2 MECR METTL17 MFF MFN1 MFN2 MGME1 MGST1 MGST3 MICOS10 MICU1 MICU2 MIEF1 MIF MIPEP MIX23 MMAB MMUT MPST MRM3 MRPL1 MRPL10 MRPL11 MRPL12 MRPL13 MRPL14 MRPL15 MRPL16 MRPL17 MRPL19 MRPL2 MRPL20 MRPL21 MRPL22 MRPL24 MRPL27 MRPL28 MRPL3 MRPL30 MRPL32 MRPL33 MRPL37 MRPL38 MRPL39 MRPL40 MRPL41 MRPL42 MRPL44 MRPL45 MRPL46 MRPL47 MRPL48 MRPL49 MRPL50 MRPL52 MRPL53 MRPL54 MRPL55 MRPL57 MRPL58 MRPL9 MRPS11 MRPS14 MRPS15 MRPS17 MRPS18A MRPS18B MRPS18C MRPS2 MRPS21 MRPS22 MRPS23 MRPS24 MRPS25 MRPS26 MRPS27 MRPS28 MRPS30 MRPS31 MRPS33 MRPS34 MRPS35 MRPS5 MRPS6 MRPS7 MRPS9 MRRF MSN MT-ATP6 MT-ATP8 MT-ND1 MT-ND5 MTARC1 MTARC2 MTCH2 MTERF4 MTFMT MTFR1L MTG1 MTG2 MTHFD1L MTHFD2 MTIF2 MTO1 MTPAP MTRF1L MTX1 MTX2 MYO1E NADK2 NAXE NCKAP5 NDUFA10 NDUFA11 NDUFA12 NDUFA13 NDUFA2 NDUFA5 NDUFA6 NDUFA7 NDUFA8 NDUFA9 NDUFAB1 NDUFAF1 NDUFAF2 NDUFAF4 NDUFAF7 NDUFB1 NDUFB10 NDUFB11 NDUFB3 NDUFB4 NDUFB5 NDUFB6 NDUFB7 NDUFB8 NDUFB9 NDUFC1 NDUFC2 NDUFS1 NDUFS2 NDUFS3 NDUFS4 NDUFS5 NDUFS6 NDUFS7 NDUFS8 NDUFV1 NDUFV2 NDUFV3 NF1 NFS1 NFU1 NIPSNAP1 NIPSNAP2 NME2 NME3 NME4 NNT NOA1 NSUN4 NT5DC2 NTPCR NUCLEOLIN NUP188 NUP98 NUTF2 OAT OCIAD1 OGDH OGDHL OMA1 OPA1 OPA3 OXA1L OXCT1 PA2G4 PAM16 PARK7 PCCA PCK2 PDE12 PDHA1 PDHB PDHX PDIA4 PDP1 PDPR PET117 PFN1 PGAM5 PHB1 PHB2 PITRM1 PLEC PLGRKT PMPCA PMPCB PNPT1 POFUT1 POLG POLG2 POLR1A POLRMT PPA2 PPIA PPIF PRDX3 PRDX5 PRKACA PRKCD PRORP PRR14L PSMA5 PTCD1 PTCD2 PTCD3 PTGES2 PTPMT1 PUS1 PYCR1 PYCR2 QRSL1 QTRT1 RAB1A RAB6A RAB7A RABEP1 RARS2 RBBP6 RBFA RDH13 RHOT1 RHOT2 RIDA RPAP3 RPL27 RPS27A RPS5 RPUSD3 RRAGA RSPRY1 RTN4IP1 SARS2 SCCPDH SCO1 SCO2 SCYL1 SDHA SDHAF3 SDHAF4 SDHB SDR39U1 SF3B3 SFXN1 SFXN2 SH3PXD2B SHMT2 SLC25A1 SLC25A10 SLC25A11 SLC25A12 SLC25A13 SLC25A24 SLC25A3 SLC25A4 SLC25A5 SLC25A6 SLC30A9 SLC4A1AP SLIRP SMAD9 SMIM12 SMIM8 SNAP29 SPTAN1 SQOR SRRM1 SSBP1 STK26 STOML1 STOML2 STXBP3 SUCLA2 SUCLG1 SUCLG2 SUGCT SUPV3L1 SYNE1 SYNJ2BP TACO1 TAMM41 TARS2 TDRKH TFAM TFB1M TIMCC TIMM10 TIMM13 TIMM17A TIMM17B TIMM21 TIMM22 TIMM23 TIMM44 TIMM50 TIMM8A TIMM8B TIMM9 TIMMDC1 TMEM11 TMEM126A TMEM126B TOMM20 TOMM22 TOMM40 TOMM5 TOMM7 TOMM70 TRAP1 TRIAP1 TRIP10 TRMT10C TRMU TRUB1 TSFM TST TTC19 TTF2 TTN TUFM TXLNG TXN2 UACA UBR4 UPF1 UQCC1 UQCC2 UQCC6 UQCR10 UQCRB UQCRC1 UQCRC2 UQCRFS1 UQCRH UQCRQ USO1 VARS2 VDAC1 VDAC2 VDAC3 VPS13B WARS2 WNK1 XPNPEP3 YARS2 YME1L1

Column: 41467_2024_47569_MOESM4_ESM.xlsx-Supp_Data_11-predicted_gene
Genes (523): AARS2 ABCB10 ABCB7 ABHD10 ABHD11 ACAA2 ACAD8 ACAD9 ACADM ACADSB ACADVL ACAT1 ACIN1 ACO2 ACOT13 ACOT2 ACSF3 AFG1L AFG3L2 AGAP3 AGK AGPAT5 AHNAK AIFM1 AK2 AK3 AK4 AKAP1 AKR1B1 ALDH18A1 ALDH1B1 ALDH1L2 ALDH2 ALDH9A1 AMPD2 APOB ARHGEF39 ARHGEF7 ATAD1 ATAD3A ATAD3B ATP5F1A ATP5F1B ATP5F1C ATP5F1D ATP5F1E ATP5IF1 ATP5ME ATP5MG ATP5MK ATP5PB ATP5PD ATP5PF ATP5PO ATPAF1 ATPAF2 AURKAIP1 BAX BCAT2 BCKDHA BCKDHB BCKDK BCS1L BOD1L1 BOLA3 BPHL C1QBP CCDC51 CCDC90B CHCHD1 CHCHD2 CHCHD3 CHCHD4 CHCHD6 CHMP4A CKAP4 CKMT1A CLPX COA3 COA6 COA7 COQ10B COX11 COX16 COX17 COX19 COX20 COX4I1 COX5A COX5B COX6B1 COX6C COX7A2 COX7B COXFA4 CPOX CPT2 CRAT CRIP2 CRYZ CRYZL1 CS CTNND1 CTPS1 CYB5B CYB5R1 CYB5R3 CYC1 CYCS DAP3 DARS2 DCXR DDX28 DGUOK DHRS4 DHTKD1 DIABLO DLAT DLD DLST DMD DMGDH DNAH8 DNAJA3 DNAJC19 DNAJC21 DST DYNC1H1 ECHS1 ECI1 ECI2 EPRS1 ESYT2 ETFA ETFB ETFDH ETFRF1 EXOG FAF2 FAHD1 FAM162A FASTKD4 FASTKD5 FH FIS1 FKBP8 FLAD1 FMC1 FOXRED1 FXN GADD45GIP1 GAP43 GATB GATC GATD3 GCDH GCSH GDAP1 GFM1 GFM2 GHITM GK GLRX5 GLS GLUD1 GOLGA4 GOT2 GPT2 GRHPR GRPEL1 GRSF1 GSTZ1 GTPBP10 GTPBP6 GUF1 HADH HADHA HADHB HAGH HARS2 HCCS HDHD5 HIBCH HINT2 HK1 HNRNPC HNRNPM HSD17B10 HSDL1 HSDL2 HSP90B1 HSPA9 HSPD1 HSPE1 HTATSF1 IARS2 IDH2 IDH3A IDH3B IDH3G IDI1 IMMT ISCU ISOC2 IVD KARS1 KGD4 KIF20A KIF4A KIFBP KPNB1 LARS2 LBR LETM1 LIMA1 LONP1 LRPPRC LYRM7 MACROD1 MAGED2 MAIP1 MANF MAP4 MCAT MCCC2 MCM3 MDH2 MECR MGME1 MICU1 MICU2 MIEF1 MIF MIPEP MIX23 MMAB MMUT MPP1 MPRIP MPST MRM3 MRPL1 MRPL10 MRPL11 MRPL12 MRPL13 MRPL14 MRPL15 MRPL16 MRPL17 MRPL19 MRPL2 MRPL21 MRPL22 MRPL24 MRPL27 MRPL28 MRPL30 MRPL32 MRPL33 MRPL37 MRPL38 MRPL39 MRPL40 MRPL41 MRPL42 MRPL44 MRPL45 MRPL46 MRPL47 MRPL48 MRPL49 MRPL50 MRPL52 MRPL53 MRPL54 MRPL55 MRPL57 MRPL58 MRPL9 MRPS10 MRPS11 MRPS14 MRPS15 MRPS17 MRPS18A MRPS18B MRPS18C MRPS2 MRPS21 MRPS22 MRPS23 MRPS25 MRPS26 MRPS27 MRPS28 MRPS30 MRPS31 MRPS33 MRPS34 MRPS35 MRPS5 MRPS6 MRPS7 MRPS9 MRRF MT-ATP6 MT-ATP8 MT-ND1 MTERF4 MTHFD1L MTHFD2 MTHFS MTIF2 MTIF3 MTNAP1 MTO1 MTPAP MTX1 MTX2 MYH9 MYO5A NADK2 NDUFA1 NDUFA10 NDUFA11 NDUFA12 NDUFA13 NDUFA2 NDUFA5 NDUFA6 NDUFA7 NDUFA8 NDUFA9 NDUFAB1 NDUFAF1 NDUFAF2 NDUFAF4 NDUFAF7 NDUFB10 NDUFB11 NDUFB3 NDUFB4 NDUFB5 NDUFB6 NDUFB9 NDUFC2 NDUFS1 NDUFS2 NDUFS3 NDUFS4 NDUFS5 NDUFS6 NDUFS7 NDUFS8 NDUFV1 NDUFV2 NDUFV3 NEFL NIPSNAP1 NIPSNAP2 NISCH NLN NME2 NNT NOA1 NT5DC2 NTPCR NUCLEOLIN OAT OCIAD1 OGDH OMA1 OPA1 OPA3 OXA1L PA2G4 PAM16 PAPSS1 PARK7 PCK2 PCMT1 PDE12 PDHA1 PDHB PDHX PDP1 PDPR PFDN2 PGAM5 PGK1 PHB1 PHB2 PITRM1 PLGRKT PMPCA PMPCB PNPT1 POLDIP2 POLG POLG2 POLRMT PPIA PPIF PPM1G PPWD1 PRDX3 PRDX5 PRKCD PSMB3 PTCD3 PTGES2 PTMA PUS1 PYCR1 PYCR2 RAB13 RAB3A RAB7A RAB8A RANBP1 RANBP3 RAPH1 RARS2 RBFA RCC1L RIDA RMDN1 RPL11 RPS27A RRBP1 SAMM50 SARS2 SCO1 SCO2 SDHA SDHB SDR39U1 SEC24B SETSIP SFXN2 SHMT2 SLC25A10 SLC25A11 SLC25A12 SLC25A13 SLC25A24 SLC25A3 SLC25A4 SLC25A5 SLC25A6 SLC30A9 SLIRP SLIT2 SMARCA5 SNX6 SPATA31H1 SPG21 SPG7 SPRYD4 SRRM2 SSBP1 STOML2 STRAP SUCLA2 SUCLG1 SUCLG2 SUPV3L1 SURF1 SYNE1 SYNJ2BP TACO1 TARS2 TATDN1 TCOF1 TDRKH TFAM THNSL1 TIMCC TIMM10 TIMM17B TIMM21 TIMM22 TIMM29 TIMM44 TIMM50 TIMM8A TIMM9 TIMMDC1 TMEM126A TOMM20 TOMM22 TOMM40 TOMM5 TOMM7 TOMM70 TPR TRABD TRAP1 TRMT10C TSFM TSR1 TST TTC19 TUFM TXN2 TXNRD2 UACA UQCC1 UQCC2 UQCR10 UQCRB UQCRC1 UQCRC2 UQCRFS1 UQCRH UQCRQ VARS2 VDAC1 VDAC2 XPO1 YME1L1 ZC3H15

Column: 41467_2024_47569_MOESM4_ESM.xlsx-Supp_Data_11-predicting_gene
Genes (243): AARS2 ACAT1 ACO2 AGK APOOL ATAD3A ATP5F1A ATP5F1C ATP5F1D ATP5F1E ATP5IF1 ATP5MG ATP5MJ ATP5MK ATP5PB ATP5PD ATP5PF ATP5PO AURKAIP1 BCKDHA BCKDHB BCKDK C1QBP CHCHD1 COX4I1 COX5A COX5B COX6B1 COX6C COX7A2 COX7B COXFA4 CS CYC1 DAP3 DARS2 DDX28 DHX30 DLAT DLD DLST DNAJA3 DNAJC19 EARS2 ECI1 ETFB FASTKD1 FASTKD4 FASTKD5 FH GADD45GIP1 GATB GATC GFM1 GFM2 GOT2 GRPEL1 GRSF1 GTPBP10 GUF1 HARS2 HSD17B10 HSPE1 IARS2 IDH2 IDH3A IDH3B IDH3G KARS1 KGD4 LARS2 LRPPRC MGME1 MICOS10 MRM3 MRPL1 MRPL10 MRPL11 MRPL12 MRPL13 MRPL14 MRPL15 MRPL16 MRPL17 MRPL18 MRPL19 MRPL2 MRPL20 MRPL21 MRPL22 MRPL24 MRPL27 MRPL28 MRPL30 MRPL32 MRPL33 MRPL37 MRPL38 MRPL39 MRPL40 MRPL41 MRPL42 MRPL44 MRPL45 MRPL46 MRPL47 MRPL48 MRPL49 MRPL50 MRPL52 MRPL53 MRPL54 MRPL55 MRPL57 MRPL58 MRPL9 MRPS10 MRPS11 MRPS14 MRPS15 MRPS17 MRPS18A MRPS18B MRPS18C MRPS2 MRPS21 MRPS22 MRPS23 MRPS25 MRPS26 MRPS27 MRPS28 MRPS30 MRPS31 MRPS33 MRPS34 MRPS35 MRPS5 MRPS6 MRPS7 MRPS9 MRRF MT-ATP8 MT-ND1 MTERF4 MTIF2 MTIF3 MTO1 MTPAP NDUFA1 NDUFA10 NDUFA11 NDUFA12 NDUFA13 NDUFA2 NDUFA5 NDUFA6 NDUFA7 NDUFA8 NDUFA9 NDUFAF2 NDUFB1 NDUFB10 NDUFB11 NDUFB3 NDUFB4 NDUFB5 NDUFB6 NDUFB7 NDUFB8 NDUFB9 NDUFC2 NDUFS1 NDUFS2 NDUFS3 NDUFS4 NDUFS5 NDUFS6 NDUFS7 NDUFS8 NDUFV1 NDUFV2 NDUFV3 OGDH PDHA1 PDHB PDHX PHB1 PHB2 POLG POLG2 POLRMT PPIF PRDX3 PRORP PTCD3 PUS1 RARS2 SARS2 SDHA SDHB SLC25A1 SLC25A10 SLC25A11 SLC25A12 SLC25A13 SLC25A22 SLC25A24 SLC25A3 SLC25A4 SLC25A5 SLC25A6 SLIRP SSBP1 SUCLA2 SUCLG1 SUCLG2 SUPV3L1 TFAM TIMM10 TIMM22 TIMM29 TIMM44 TIMM50 TIMM9 TOMM20 TOMM22 TOMM40 TOMM7 TRMT10C TRMU TSFM TUFM UQCR10 UQCRB UQCRC1 UQCRC2 UQCRFS1 UQCRH UQCRQ VARS2 VDAC2 VDAC3

Column: 41467_2024_47569_MOESM6_ESM.xlsx-Figure_1-B
Genes (744): AARS2 ABCB10 ABCB7 ABHD10 ABHD11 ACAA2 ACAD8 ACAD9 ACADM ACADSB ACADVL ACAT1 ACIN1 ACO2 ACOT13 ACOT2 ACSF3 ACSL4 ACTG1 ACTR2 AFG1L AFG3L2 AGAP3 AGK AGPAT5 AHNAK AIFM1 AK2 AK3 AK4 AKAP1 AKR1B1 ALDH18A1 ALDH1B1 ALDH1L2 ALDH2 ALDH7A1 ALDH9A1 AMPD2 ANK3 ANXA4 AP2A1 APEH APOB APOO APOOL ARG2 ARHGDIA ARHGEF39 ARHGEF7 ARMC1 ARMC8 ASPH ATAD1 ATAD3A ATAD3B ATP5F1A ATP5F1B ATP5F1C ATP5F1D ATP5F1E ATP5IF1 ATP5ME ATP5MG ATP5MJ ATP5MK ATP5PB ATP5PD ATP5PF ATP5PO ATP6V1A ATP6V1B2 ATP6V1D ATP6V1E1 ATP6V1G1 ATP6V1H ATPAF1 ATPAF2 AURKAIP1 BAX BCAT2 BCKDHA BCKDHB BCKDK BCS1L BNIP3 BOD1 BOD1L1 BOLA3 BPHL BYSL C1QBP CALD1 CANX CBR4 CCDC127 CCDC51 CCDC90B CDK5RAP1 CENPE CENPF CFL1 CHCHD1 CHCHD2 CHCHD3 CHCHD4 CHCHD5 CHCHD6 CHDH CHMP4A CISD1 CKAP4 CKMT1A CLPB CLPP CLPX CMC1 CNPY2 COA3 COA4 COA5 COA6 COA7 COQ10B COQ3 COQ6 COQ8A COX11 COX15 COX16 COX17 COX19 COX20 COX4I1 COX5A COX5B COX6B1 COX6C COX7A2 COX7B COXFA4 CPOX CPT2 CRAT CRIP2 CRYZ CRYZL1 CS CTNND1 CTPS1 CTTN CYB5B CYB5R1 CYB5R3 CYC1 CYCS DAP3 DARS2 DCD DCXR DDX28 DEK DGUOK DHODH DHRS4 DHTKD1 DHX30 DIABLO DLAT DLD DLGAP5 DLST DMAC2 DMD DMGDH DNAH8 DNAJA3 DNAJC11 DNAJC19 DNAJC21 DNAJC3 DNM2 DPM1 DST DYNC1H1 EARS2 ECH1 ECHS1 ECI1 ECI2 ELMOD2 ENAH EPRS1 ERP29 ESYT2 ETFA ETFB ETFDH ETFRF1 EXD2 EXOG FABP5 FAF2 FAHD1 FAM107B FAM162A FARP1 FASTKD1 FASTKD4 FASTKD5 FDX1 FDXR FECH FH FIS1 FKBP8 FLAD1 FMC1 FOXRED1 FXN GADD45GIP1 GAP43 GATB GATC GATD3 GCAT GCDH GCSH GDAP1 GFER GFM1 GFM2 GHITM GK GLRX5 GLS GLUD1 GNAI2 GNAO1 GNB1 GNB4 GNG12 GNG5 GNG7 GOLGA4 GOT2 GPD2 GPT2 GRHPR GRPEL1 GRSF1 GSR GSTK1 GSTZ1 GTPBP10 GTPBP6 GUF1 GUK1 HADH HADHA HADHB HAGH HARS2 HAX1 HCCS HDHD5 HEATR5B HIBADH HIBCH HIGD1A HINT2 HK1 HNRNPC HNRNPM HSCB HSD17B10 HSD17B7 HSD17B8 HSDL1 HSDL2 HSP90AA1 HSP90AB1 HSP90B1 HSPA5 HSPA9 HSPD1 HSPE1 HTATSF1 HTRA2 HYOU1 IARS1 IARS2 IDH2 IDH3A IDH3B IDH3G IDI1 IMMP2L IMMT IRF2BP2 ISCA1 ISCU ISOC2 IVD KARS1 KGD4 KIAA1191 KIF11 KIF15 KIF20A KIF4A KIFBP KPNB1 L2HGDH LARS2 LBR LCLAT1 LETM1 LIG1 LIMA1 LONP1 LRPPRC LRRC59 LUZP1 LYRM1 LYRM2 LYRM7 MACROD1 MAGED2 MAIP1 MANF MAP4 MARCKS MCAT MCCC1 MCCC2 MCL1 MCM3 MCUR1 MDH2 ME2 MECR MGARP MGME1 MGST3 MICOS10 MICU1 MICU2 MIEF1 MIF MIPEP MIX23 MLEC MLLT11 MMAB MMUT MPDZ MPP1 MPRIP MPST MRM3 MRPL1 MRPL10 MRPL11 MRPL12 MRPL13 MRPL14 MRPL15 MRPL16 MRPL17 MRPL18 MRPL19 MRPL2 MRPL20 MRPL21 MRPL22 MRPL24 MRPL27 MRPL28 MRPL30 MRPL32 MRPL33 MRPL37 MRPL38 MRPL39 MRPL40 MRPL41 MRPL42 MRPL44 MRPL45 MRPL46 MRPL47 MRPL48 MRPL49 MRPL50 MRPL52 MRPL53 MRPL54 MRPL55 MRPL57 MRPL58 MRPL9 MRPS10 MRPS11 MRPS14 MRPS15 MRPS17 MRPS18A MRPS18B MRPS18C MRPS2 MRPS21 MRPS22 MRPS23 MRPS25 MRPS26 MRPS27 MRPS28 MRPS30 MRPS31 MRPS33 MRPS34 MRPS35 MRPS5 MRPS6 MRPS7 MRPS9 MRRF MT-ATP6 MT-ATP8 MT-ND1 MTCH2 MTERF4 MTFR1L MTHFD1L MTHFD2 MTHFS MTIF2 MTIF3 MTNAP1 MTO1 MTPAP MTREX MTX1 MTX2 MUL1 MYH10 MYH9 MYO18A MYO5A NADK2 NAXD NDUFA1 NDUFA10 NDUFA11 NDUFA12 NDUFA13 NDUFA2 NDUFA5 NDUFA6 NDUFA7 NDUFA8 NDUFA9 NDUFAB1 NDUFAF1 NDUFAF2 NDUFAF4 NDUFAF5 NDUFAF7 NDUFB1 NDUFB10 NDUFB11 NDUFB3 NDUFB4 NDUFB5 NDUFB6 NDUFB7 NDUFB8 NDUFB9 NDUFC2 NDUFS1 NDUFS2 NDUFS3 NDUFS4 NDUFS5 NDUFS6 NDUFS7 NDUFS8 NDUFV1 NDUFV2 NDUFV3 NEFL NFS1 NIPSNAP1 NIPSNAP2 NISCH NLN NME2 NME6 NNT NOA1 NT5DC2 NTPCR NUCKS1 NUCLEOLIN NUDT8 NUMA1 NUP62 OAT OCIAD1 OGDH OMA1 OPA1 OPA3 OXA1L PA2G4 PAM16 PAPSS1 PARK7 PC PCCA PCCB PCK2 PCMT1 PDE12 PDHA1 PDHB PDHX PDIA4 PDIA5 PDIA6 PDK2 PDP1 PDPR PET117 PFDN1 PFDN2 PFDN5 PGAM5 PGK1 PGRMC1 PHB1 PHB2 PINK1 PIP4K2C PISD PITRM1 PLGRKT PLS3 PMPCA PMPCB PNPT1 POLDIP2 POLE3 POLG POLG2 POLRMT POR PPIA PPIB PPIF PPM1G PPWD1 PRDX3 PRDX5 PRELID1 PRKCD PRKDC PRORP PRXL2A PSMB3 PTCD3 PTGES2 PTMA PTRH2 PUS1 PYCR1 PYCR2 PYURF RAB13 RAB24 RAB3A RAB7A RAB8A RANBP1 RANBP2 RANBP3 RAPH1 RARS2 RBFA RCC1L RDH13 RHOT1 RHOT2 RIDA RMDN1 RPAP3 RPL10A RPL11 RPL14 RPL18A RPL19 RPL27 RPL29 RPL31 RPL34 RPL4 RPL7A RPL8 RPN1 RPS27A RPS3A RRBP1 RRP12 SAMM50 SARS2 SCCPDH SCO1 SCO2 SDHA SDHB SDR39U1 SEC24B SERBP1 SETSIP SFXN1 SFXN2 SHMT2 SHOC2 SLC25A1 SLC25A10 SLC25A11 SLC25A12 SLC25A13 SLC25A22 SLC25A24 SLC25A3 SLC25A4 SLC25A5 SLC25A6 SLC30A9 SLC35A4 SLC3A2 SLC4A1AP SLIRP SLIT2 SMARCA5 SMIM12 SNX6 SPATA31H1 SPG21 SPG7 SPRYD4 SRPK1 SRRM2 SRSF11 SRSF4 SSBP1 STIP1 STOML2 STRAP SUCLA2 SUCLG1 SUCLG2 SUOX SUPV3L1 SURF1 SYNE1 SYNJ2BP TACO1 TARS2 TATDN1 TCOF1 TDRKH TFAM THNSL1 TIMCC TIMM10 TIMM13 TIMM17B TIMM21 TIMM22 TIMM23 TIMM29 TIMM44 TIMM50 TIMM8A TIMM8B TIMM9 TIMMDC1 TMEM126A TMEM126B TOMM20 TOMM22 TOMM40 TOMM5 TOMM7 TOMM70 TPR TRABD TRAP1 TRIAP1 TRIM28 TRMT10C TRMU TSFM TSR1 TST TTC19 TTN TUFM TXN2 TXNRD2 UACA UQCC1 UQCC2 UQCC6 UQCR10 UQCRB UQCRC1 UQCRC2 UQCRFS1 UQCRH UQCRQ UTRN VAPA VAPB VARS2 VDAC1 VDAC2 VDAC3 VIM WDR1 WDR43 WDR81 XPNPEP3 XPO1 YME1L1 YWHAB YWHAE YWHAG YWHAQ YWHAZ ZC3H15

Column: 41467_2024_47569_MOESM6_ESM.xlsx-Figure_S13-Proteins
Genes (495): AARS2 ABCB10 ABCB7 ABHD10 ABHD11 ACAA2 ACAD8 ACAD9 ACADM ACADSB ACADVL ACAT1 ACIN1 ACO2 ACOT13 ACSF3 AFG3L2 AGAP3 AGK AGPAT5 AHNAK AIFM1 AK2 AK3 AK4 AKAP1 AKR1B1 ALDH18A1 ALDH1B1 ALDH1L2 ALDH2 ALDH9A1 AMPD2 APEH APOB APOOL ARHGEF7 ATAD1 ATAD3A ATAD3B ATP5IF1 ATP5ME ATP5MG ATP5MK ATP5PB ATP5PD ATP5PF ATP5PO ATPAF1 ATPAF2 BAX BCAT2 BCKDHA BCKDHB BCKDK BCS1L BOLA3 BPHL C1QBP CCDC51 CCDC90B CHCHD1 CHCHD3 CHCHD4 CHCHD6 CHMP4A CKAP4 CLPX COA3 COA6 COA7 COX11 COX17 COX19 COX20 COX4I1 COX5A COX5B COX6B1 COX6C COX7A2 COXFA4 CPOX CPT2 CRAT CRIP2 CRYZ CRYZL1 CS CTNND1 CTPS1 CYB5B CYB5R1 CYB5R3 CYC1 CYCS DAP3 DARS2 DCXR DDX28 DGUOK DHRS4 DHTKD1 DHX30 DIABLO DLAT DLD DLST DMD DNAH8 DNAJA3 DNAJC19 DNAJC21 DST DYNC1H1 EARS2 ECHS1 ECI2 EPRS1 ESYT2 ETFA ETFB ETFDH EXOG FAF2 FAHD1 FAM162A FASTKD1 FASTKD4 FASTKD5 FH FIS1 FKBP8 FLAD1 FOXRED1 FXN GADD45GIP1 GAP43 GATC GATD3 GCDH GCSH GDAP1 GFM1 GFM2 GHITM GLRX5 GLS GLUD1 GOLGA4 GOT2 GPT2 GRHPR GRPEL1 GRSF1 GSTZ1 GTPBP10 GTPBP6 GUF1 HADH HADHA HADHB HAGH HARS2 HCCS HIBCH HINT2 HK1 HNRNPC HNRNPM HSD17B10 HSDL1 HSDL2 HSP90B1 HSPA9 HSPD1 HSPE1 HTATSF1 IARS2 IDH2 IDH3A IDH3B IDH3G IDI1 ISCU ISOC2 IVD KARS1 KGD4 KIF20A KIF4A KPNB1 LARS2 LBR LETM1 LIMA1 LONP1 LRPPRC LYRM7 MACROD1 MAGED2 MANF MAP4 MCAT MCCC2 MCM3 MDH2 MECR MGME1 MICU1 MICU2 MIEF1 MIF MIPEP MIX23 MMAB MMUT MPP1 MPRIP MPST MRPL1 MRPL10 MRPL11 MRPL13 MRPL14 MRPL15 MRPL16 MRPL17 MRPL18 MRPL19 MRPL2 MRPL20 MRPL21 MRPL22 MRPL24 MRPL27 MRPL28 MRPL30 MRPL32 MRPL33 MRPL37 MRPL38 MRPL39 MRPL40 MRPL41 MRPL42 MRPL44 MRPL45 MRPL46 MRPL47 MRPL48 MRPL49 MRPL50 MRPL52 MRPL53 MRPL54 MRPL55 MRPL57 MRPL9 MRPS10 MRPS11 MRPS14 MRPS15 MRPS18A MRPS18B MRPS18C MRPS2 MRPS21 MRPS22 MRPS23 MRPS25 MRPS26 MRPS27 MRPS28 MRPS30 MRPS31 MRPS33 MRPS34 MRPS35 MRPS5 MRPS6 MRPS7 MRPS9 MRRF MT-ATP8 MT-ND1 MTERF4 MTHFD1L MTHFD2 MTIF2 MTIF3 MTNAP1 MTO1 MTPAP MTX1 MTX2 MYH9 MYO5A NADK2 NDUFA1 NDUFA10 NDUFA11 NDUFA12 NDUFA13 NDUFA2 NDUFA5 NDUFA6 NDUFA7 NDUFA8 NDUFA9 NDUFAB1 NDUFAF1 NDUFAF2 NDUFAF4 NDUFAF7 NDUFB1 NDUFB10 NDUFB11 NDUFB3 NDUFB4 NDUFB5 NDUFB6 NDUFB7 NDUFB8 NDUFB9 NDUFC2 NDUFS1 NDUFS2 NDUFS3 NDUFS4 NDUFS5 NDUFS6 NDUFS7 NDUFS8 NDUFV1 NDUFV2 NDUFV3 NEFL NIPSNAP1 NISCH NLN NNT NOA1 NT5DC2 NTPCR NUCLEOLIN OAT OCIAD1 OGDH OMA1 OPA1 OPA3 OXA1L PA2G4 PAPSS1 PARK7 PCK2 PCMT1 PDE12 PDHA1 PDHB PDHX PDP1 PDPR PFDN2 PGAM5 PGK1 PHB1 PHB2 PITRM1 PLGRKT PMPCA PMPCB PNPT1 POLDIP2 POLG POLG2 POLRMT PPIA PPIF PPM1G PRDX3 PRDX5 PRKCD PRORP PSMB3 PTCD3 PTGES2 PTMA PUS1 PYCR1 PYCR2 RAB13 RAB3A RAB7A RAB8A RANBP1 RANBP3 RAPH1 RARS2 RBFA RMDN1 RPL11 RRBP1 SAMM50 SARS2 SCO1 SCO2 SDHA SDHB SDR39U1 SEC24B SFXN2 SHMT2 SLC25A1 SLC25A10 SLC25A11 SLC25A12 SLC25A13 SLC25A22 SLC25A24 SLC25A3 SLC25A4 SLC25A5 SLC25A6 SLC30A9 SLIRP SLIT2 SMARCA5 SNX6 SPATA31H1 SPG21 SPG7 SPRYD4 SRRM2 SSBP1 STOML2 STRAP SUCLA2 SUCLG1 SUCLG2 SUPV3L1 SURF1 SYNE1 TACO1 TARS2 TATDN1 TCOF1 TDRKH TFAM THNSL1 TIMCC TIMM10 TIMM17B TIMM21 TIMM22 TIMM44 TIMM50 TIMM8A TIMM9 TIMMDC1 TMEM126A TOMM20 TOMM22 TOMM40 TOMM5 TOMM7 TPR TRABD TRAP1 TRMT10C TRMU TSFM TSR1 TST TTC19 TUFM TXN2 TXNRD2 UACA UQCC1 UQCC2 UQCR10 UQCRB UQCRC1 UQCRC2 UQCRH UQCRQ VARS2 VDAC1 VDAC2 VDAC3 XPO1 YME1L1 ZC3H15
